Gene lists read by software from the paper's tables and supplementary files (Rummagene). Names were converted to human gene symbols, whatever the organism studied; row order is not kept.

Genes (6): C3, C4A, CD4, F3, F8, SLC25A5
Column: OAMJMS-7-2924.nxml--Noise_Levels_dBA
Caption: **Table 4**  Average variation in the relative power of the Beta band (μV^2) during exposure to noise as relative to background noiseBrain regionFp1F3F8T3T4C3C4O2CzPz

Paper: PMC6901841
